Paper: PMC10680658 (part 2 of 4)
Source: Rummagene, which extracts columns of genes from supplementary tables. Genes are given as human symbols even where the study used another organism, and not in the table's order.

Column: media-1.xlsx-isoTOP_singlecys_uniprotannot-gene
Genes (1751): AACS AAR2 AASDH ABCB10 ABCB8 ABCC5 ABHD10 ABHD11 ABHD14B ABHD17B ABI1 ABITRAM ABL1 ABR ABRACL ABT1 ABTB3 ACACB ACAD11 ACAD8 ACADS ACADVL ACAP3 ACBD6 ACBD7 ACD ACOT13 ACP6 ACSS1 ACTA1 ACTC1 ACTR10 ACTR1B ACTR5 ACYP2 ADA ADAM15 ADAMTS1 ADAMTS13 ADAT2 ADCK1 ADD3 ADGRL1 ADGRL2 ADI1 ADIPOR1 ADPGK ADRM1 AFAP1 AFF2 AGAP5 AGFG1 AGO2 AGPAT2 AGPAT4 AIRIM AK4 AKAP10 AKAP5 AKIRIN2 AKR1C4 AKR7A2 AKR7A3 ALAD ALAS1 ALDH4A1 ALG1 ALG11 ALG3 ALG5 ALG6 ALKBH2 ALMS1 AMD1 AMER1 AMMECR1 AMMECR1L AMT ANAPC11 ANAPC15 ANAPC5 ANKIB1 ANKMY2 ANKRD26 ANKRD27 ANKRD44 ANKZF1 ANO6 ANXA5 AP1B1 AP1M1 AP2M1 AP4E1 AP4M1 AP5B1 AP5M1 APBA3 APBB1 APBB2 APTX ARF1 ARF3 ARFGAP2 ARFGEF3 ARHGAP17 ARHGAP29 ARHGAP39 ARHGDIA ARHGEF17 ARHGEF18 ARHGEF26 ARHGEF37 ARHGEF40 ARHGEF6 ARID5B ARK2N ARL15 ARL6IP1 ARL6IP6 ARMC1 ARMC10 ARMC5 ARMC8 ARMCX4 ARMCX5 ARMH3 ARPC2 ARPC4 ARPC5 ARPIN ARRB2 ARV1 ASAP1 ASB6 ASF1A ASNSD1 ASPM ATAD2 ATAT1 ATF2 ATF7 ATG16L1 ATP1B3 ATP2B1 ATP2B4 ATP4A ATP5F1C ATP5F1E ATP5MF ATP5PD ATP5PO ATP6V0A2 ATP6V1B2 ATP6V1H ATXN1L AUH AURKB AVL9 BACC1 BACH1 BACH2 BAG2 BAG4 BAK1 BANP BAP1 BAZ1B BCAP29 BCAR1 BCL2L2 BCL7C BCL9L BCORL1 BET1 BIN1 BLOC1S1 BLOC1S2 BLOC1S6 BLVRB BLZF1 BNIP2 BOLA3 BPGM BRAF BRIX1 BROX BSG BTF3 BTLA BYSL BZW2 C18orf21 C1QBP C1orf122 C1orf50 C21orf91 C2orf72 C3orf38 C8orf76 C9orf40 C9orf72 C9orf78 C9orf85 CA2 CAAP1 CACTIN CADM1 CAMK1G CAMKK2 CAMKMT CAMKV CAMLG CAP1 CAP2 CAPN7 CARM1 CARNMT1 CARS2 CASKIN2 CASP10 CAT CBFB CBX2 CBX5 CC2D1B CCDC102A CCDC117 CCDC12 CCDC120 CCDC127 CCDC18 CCDC47 CCDC6 CCDC86 CCDC88A CCDC91 CCL7 CCM2 CCNB2 CCNYL1 CCZ1B CD163 CD2BP2 CD99 CD99L2 CDAN1 CDC20 CDC40 CDC42EP1 CDC42EP2 CDC42EP4 CDC45 CDC50A CDC73 CDK1 CDK16 CDK19 CDK2 CDK7 CDKN1B CDKN2A CDKN3 CDNF CDR2 CDR2L CELF2 CELSR2 CENPE CENPH CENPI CENPK CENPO CENPV CEP250 CEP290 CEP43 CERS5 CES3 CFAP418 CFAP57 CHAF1B CHCHD3 CHD1 CHLSN CHMP1A CHMP5 CHRAC1 CIC CISD1 CITED2 CKAP2L CKAP4 CKM CLCC1 CLCN2 CLCN3 CLEC16A CLGN CLN5 CLNS1A CLTB CLTCL1 CMC4 CMSS1 CMTM7 CNKSR3 CNNM3 CNNM4 CNOT2 CNOT3 CNOT4 CNOT6 CNOT7 CNOT9 CNST CNTNAP3B COG2 COG5 COMMD2 COP1 COPS2 COPS8 COQ9 CORO2A COX6B1 COXFA4 CPPED1 CPSF2 CPTP CRELD2 CRIM1 CRLS1 CROT CRPPA CRTC1 CRTC3 CRYZ CSNK2A2 CSNK2B CSPP1 CSTB CSTF2 CTCF CTH CTLA4 CTNNAL1 CTNNBL1 CTPS2 CUEDC1 CUTA CUX1 CWC15 CWC25 CYFIP2 CYLD CYRIB CZIB DAPK3 DBR1 DBT DCAF16 DCAKD DCBLD2 DCTPP1 DCUN1D3 DCUN1D4 DDA1 DDAH1 DDTL DDX1 DDX18 DDX23 DDX42 DDX52 DEK DENND11 DENND1A DENND1B DEPDC1B DEPDC5 DESI1 DESI2 DGKZ DGUOK DHFR DHPS DHRS11 DHRS7 DHRS7B DHX8 DIP2B DKC1 DLG1 DLG3 DLG5 DLGAP4 DMAC2L DMAP1 DNA2 DNAH8 DNAJB1 DNAJB6 DNAJC1 DNAJC11 DNAJC12 DNAJC14 DNAJC16 DNAJC6 DNM3 DNPH1 DOCK9 DOLPP1 DONSON DPCD DPH3 DPH6 DR1 DRAP1 DSC3 DSCC1 DSN1 DTD1 DTNB DTX2 DUS4L DUSP19 DUSP3 DVL1 DYNC1I2 DYNLL1 DYNLT3 DYRK1A E2F5 ECH1 EDARADD EDEM3 EEF1AKMT1 EEF1AKMT4 EEF1D EEF1E1 EEF2K EFHD1 EFNB1 EFNB2 EGFL7 EHBP1L1 EHD1 EHD3 EI24 EIF1AD EIF1AX EIF1B EIF2A EIF2AK1 EIF2AK3 EIF2B2 EIF3F EIF3J EIF3L EIF4B EIF4H EIPR1 ELAVL1 ELOA ELP5 ELP6 EMC10 EMD EN2 ENOSF1 ENOX2 ENY2 EPC2 EPDR1 EPN1 EPS8 ERAP1 ERC1 ERCC6 ERI1 ERLIN1 ERLIN2 ERMP1 ERO1B ERP29 ERP44 ESRRA ESS2 ETFDH ETNK2 ETV3 EXOC7 EXOC8 EXOSC2 EXOSC4 EXOSC8 EYA4 FAAP100 FADS1 FAHD1 FAM13A FAM171A2 FAM177A1 FAM204A FAM222B FAM3C FAM53C FAM76A FAM86B2 FAM91A1 FANCA FAR2 FARSA FAS FASTKD2 FBXL3 FBXO22 FBXO45 FBXO9 FBXW8 FCHO2 FDXR FGD1 FGFR1OP2 FHIP2B FIP1L1 FIS1 FITM2 FKBP10 FKBP1A FKBP3 FKBP5 FLI1 FMC1 FN3K FN3KRP FNBP1 FNBP1L FNTB FOCAD FOXJ2 FOXM1 FOXO4 FOXP4 FRG1 FRMD8 FSAF1 FTL FYTTD1 G3BP1 G3BP2 G6PC3 GABPB1 GADD45GIP1 GALE GALK2 GAPDHS GATAD2A GATC GATM GBA2 GCC1 GDI1 GDPGP1 GEMIN7 GEMIN8 GET4 GFER GFOD2 GFUS GGA2 GGCT GID8 GIGYF1 GINS3 GINS4 GIT1 GKAP1 GLE1 GLG1 GLI3 GLTP GLYR1 GMIP GMPPA GNB4 GNPDA1 GOLPH3L GON7 GORASP2 GOSR1 GOSR2 GPAT3 GPATCH11 GPBP1 GPBP1L1 GPC5 GPI GPKOW GPN2 GPN3 GPR50 GPT GRAMD1A GRB2 GRK2 GSE1 GSS GSTK1 GSTM2 GSTZ1 GTF2A2 GTF2E1 GTF2E2 GTF2F1 GTF2H2 GTF3C3 GTF3C5 GTF3C6 GTPBP10 GUSB H3-3A H3-4 H3-7 H3C15 HADH HAUS1 HCFC2 HDAC8 HDGFL2 HEATR1 HEG1 HELZ2 HERC5 HES7 HIRA HIRIP3 HLA-A HLCS HMBS HMG20B HMGB2 HMGCL HNRNPA2B1 HNRNPC HOMER1 HOOK3 HOXB5 HOXB6 HPCAL1 HPS5 HS1BP3 HS2ST1 HSF1 HSPA14 HTATIP2 HYOU1 ICE2 ID4 IFIT3 IFRD2 IFT38 IFT54 IFT74 IGF1R IK ILRUN IMMT IMPA1 ING3 ING5 INO80 INO80E INPP1 INTS12 INTS5 INTS9 IPO11 IPO8 IQCB1 IRAK4 IST1 ITCH ITFG2 ITGA2 ITGA4 ITGAV ITPKA ITSN2 IVD IVNS1ABP IWS1 JADE3 JOSD1 JPH1 JPT2 KANSL2 KAT14 KAT2A KAT5 KAT6A KATNAL1 KATNB1 KBTBD2 KBTBD4 KBTBD6 KCNQ5 KDM1A KDM1B KHDC4 KIAA0232 KIAA1958 KIAA2013 KIF13B KIF20B KIF21B KIF5C KLHL11 KLHL34 KNSTRN KPNA4 KYAT1 LAGE3 LARP4 LDAH LEMD2 LGMN LIG3 LIN7A LIN7C LLPH LMF2 LMNA LMOD1 LNPEP LNPK LONP2 LRFN1 LRRC3C LRRC66 LSG1 LSM11 LSM12 LSM14B LSM5 LSM6 LYN LYRM7 LYSMD2 LYSMD3 MACIR MAD2L1 MAD2L1BP MAGEB2 MAGED2 MAGOH MAIP1 MAN2C1 MAP2K2 MAP2K5 MAP3K2 MAP3K6 MAP9 MAPK7 MAPK8 MAPKAP1 MAPRE2 MAPRE3 MAPT MARCHF10 MARCKSL1 MARVELD2 MAST4 MATN1 MB21D2 MBIP MBLAC1 MBOAT2 MCCC1 MCM10 MCM9 MCU MCUB MEAK7 MECR MED13L MED18 MED19 MED20 MED31 MED4 MED8 MED9 MEF2D MESD METTL18 METTL26 METTL2B METTL4 METTL5 MEX3A MFF MFN2 MGARP MGME1 MGRN1 MGST1 MICAL2 MICOS13 MICU2 MIEF1 MIF MIF4GD MIMS2 MISP3 MLLT3 MLST8 MMACHC MMS22L MNAT1 MOCS1 MOCS3 MON1A MORC2 MORF4L2 MOV10 MOXD1 MPC2 MPHOSPH10 MPHOSPH6 MPP7 MPZL1 MRFAP1 MRPL1 MRPL11 MRPL12 MRPL15 MRPL16 MRPL18 MRPL19 MRPL21 MRPL3 MRPL33 MRPL38 MRPL43 MRPL45 MRPL46 MRPL47 MRPL50 MRPL53 MRPL54 MRPS14 MRPS17 MRPS18C MRPS22 MRPS31 MRPS34 MRPS6 MRPS7 MRRF MRTFA MRTO4 MSRB1 MT-CO1 MTARC1 MTCH1 MTCL1 MTCL2 MTERF1 MTG2 MTHFD2 MTIF2 MTIF3 MTPN MVB12A MVB12B MYL12B MYO18A MYO9B N4BP1 NAA38 NAA40 NABP2 NAP1L3 NAP1L4 NAPRT NAT14 NBDY NBEA NCALD NCBP2 NCBP2AS2 NCK2 NCOA2 NCOA4 NDE1 NDFIP1 NDUFA2 NDUFA5 NDUFA7 NDUFAB1 NDUFAF4 NDUFAF7 NDUFB11 NDUFS2 NDUFS6 NDUFS7 NDUFV2 NECAP1 NECAP2 NECTIN2 NEFM NEK3 NELFA NELFE NES NEURL4 NFATC1 NFATC2IP NFIB NFIC NFIX NFKBIB NFRKB NFYC NHERF2 NIBAN1 NIN NIP7 NIPA2 NIPSNAP3A NKAP NLE1 NME3 NME7 NMRAL1 NMRK1 NMT1 NMT2 NNT NOB1 NOC2L NOC3L NOC4L NOL10 NOL11 NOM1 NOP16 NOP2 NOPCHAP1 NOTCH1 NOVA2 NPL NR0B1 NR2C2AP NR2F6 NRAS NRBP1 NRF1 NSA2 NSD2 NSL1 NSMAF NSMCE3 NT5C2 NT5C3A NUCLEOLIN NUDC NUDT15 NUDT2 NUDT5 NUDT6 NUF2 NUFIP1 NUFIP2 NUP35 NUP37 NUP58 OCIAD1 OCIAD2 OCLN ODF2 OPA3 OPTN OR8S1 ORC6 OSBP OSTC OSTF1 OTUD3 OTULINL OVCA2 OXNAD1 P3H4 P4HA1 PABPN1 PABPN1L PACSIN3 PAFAH1B1 PAIP1 PAIP2 PAIP2B PAK2 PAK3 PAN2 PANX1 PARD6B PATJ PATL1 PAWR PAX6 PAXBP1 PAXX PBDC1 PCID2 PCIF1 PCNX3 PDCD2 PDF PDHX PDK2 PDLIM3 PDRG1 PDSS1 PDSS2 PEA15 PECAM1 PECR PEX14 PEX5 PEX7 PGM2L1 PGRMC1 PGRMC2 PHACTR2 PHAF1 PHB1 PHC3 PHETA1 PHKG2 PHLDB2 PHLDB3 PHOSPHO1 PHPT1 PHYHD1 PI4K2A PI4K2B PIAS4 PIEZO1 PIGA PIGH PIK3C3 PIK3CA PIKFYVE PIMREG PIP4K2B PITPNA PITX1 PJA2 PKNOX1 PKP2 PLCG2 PLEKHF1 PLPP6 PMF1 PMM2 PMS1 PNKD PNKP PNMA2 PNPLA4 PNPLA8 POGK POGZ POLDIP2 POLE2 POLE3 POLR1C POLR1D POLR1H POLR2C POLR2F POLR3C POM121 POP7 POR POT1 POTEF PPAN PPCDC PPFIBP2 PPHLN1 PPIB PPIL1 PPIL2 PPM1A PPM1F PPP1R10 PPP1R12B PPP1R12C PPP1R14A PPP1R15A PPP1R15B PPP1R16A PPP1R18 PPP1R2 PPP1R21 PPP1R35 PPP1R37 PPP2R5C PPP4C PPP4R1 PQBP1 PRDM2 PRDM6 PREB PRIM1 PRKAB2 PRKAR2B PRKCB PRKCH PRKG1 PRMT3 PRMT6 PRP4K PRPF18 PRPF3 PRPF31 PRPS2 PRPSAP1 PRR11 PRR5 PSEN2 PSIP1 PSMA2 PSMB6 PSMC1 PSMD6 PSMD7 PSMD8 PSME3 PSMF1 PSMG4 PSPC1 PTAR1 PTBP2 PTCH1 PTGES2 PTGR1 PTGR3 PTK2 PTP4A2 PTPMT1 PTPRF PTPRK PTRH1 PTRH2 PTRHD1 PUM2 PUM3 PWP1 PXK PYGO1 PYGO2 PYURF R3HDM4 RAB10 RAB11FIP2 RAB11FIP5 RAB12 RAB13 RAB14 RAB1A RAB28 RAB30 RAB31 RAB32 RAB34 RAB35 RAB37 RAB3B RAB3D RAB4A RAB9A RAB9B RABGAP1L RABGGTB RABL3 RABL6 RACGAP1 RAD1 RAD18 RAD21 RAD54B RAD9A RADX RAP1B RAP2C RASA1 RASA2 RASGRF2 RBAK RBBP9 RBM11 RBM12 RBM15 RBM28 RBM38 RBM42 RBM5 RBM8A RBMXL1 RBX1 RC3H2 RCAN1 RDH13 REEP4 REEP5 REL REPS2 RERE REXO2 RGL2 RGPD8 RHOB RHOG RIOX1 RIOX2 RIPK1 RMC1 RMDN1 RMDN3 RMP64 RNASEH2A RNASEL RNASET2 RNF123 RNF14 RNF181 RNF34 RNF8 RNFT1 ROBO1 ROR1 RPA3 RPE RPF2 RPGR RPL13A RPL15 RPL18 RPL21 RPL22 RPL28 RPL36 RPL38 RPL6 RPL7 RPP38 RPP40 RPS16 RPS17 RPS23 RPS25 RPS27 RPS28 RPS29 RPS6KA4 RPS6KB1 RPS6KB2 RPS9 RPUSD4 RRM2 RRP15 RRS1 RSRC2 RTF1 RTN3 RTN4IP1 RUFY3 RXFP3 RXRB SACK1H SALL1 SAMD4B SAP18 SAP30 SAPCD2 SARAF SARNP SASS6 SAYSD1 SBNO1 SC5D SCAPER SCARF2 SCD5 SCLT1 SCML1 SCO1 SCRN3 SCYL2 SDAD1 SDHAF2 SDHAF3 SDR16C5 SDR39U1 SEC14L1 SEC24C SEC61A1 SEC61B SELENOS SENP1 SENP5 SENP8 SEPHS2 SEPTIN11 SEPTIN8 SERAC1 SERBP1 SERPINH1 SESN2 SETD1B SETD3 SETD5 SETD6 SF3A1 SF3B4 SF3B5 SFMBT1 SFPQ SFXN3 SGF29 SGK3 SH3BP4 SH3GL2 SH3GLB1 SHROOM1 SIK2 SIK3 SIPA1L2 SIPA1L3 SIRT6 SIX1 SIX4 SIX5 SKIC8 SLBP SLC12A2 SLC12A9 SLC19A1 SLC1A3 SLC1A5 SLC20A1 SLC20A2 SLC23A2 SLC25A15 SLC25A4 SLC25A6 SLC26A6 SLC30A9 SLC38A1 SLC38A7 SLC38A9 SLC39A14 SLC39A6 SLC3A2 SLC4A2 SLC5A6 SLC7A2 SLC9A1 SLIRP SMAP1 SMAP2 SMARCA2 SMARCA5 SMARCAL1 SMARCE1 SMC3 SMG7 SMG9 SMNDC1 SMTN SMUG1 SNAP23 SNAPC2 SNAPIN SNF8 SNRNP70 SNRPA1 SNRPE SNRPF SNRPG SNUPN SNW1 SNX1 SNX16 SNX18 SNX3 SNX30 SNX8 SOAT1 SOD2 SORT1 SOS1 SOS2 SOX2 SOX3 SP2 SP4 SPAG9 SPATA33 SPC25 SPEN SPG11 SPINDOC SPIRE1 SPTBN5 SPTY2D1 SQLE SRBD1 SRC SREK1 SREK1IP1 SRP14 SRP19 SRPK2 SRRM1 SRSF11 SRSF4 SRSF5 SRSF6 SRSF7 SRXN1 SS18L1 SSH3 ST7 STAMBP STAMBPL1 STAT5B STEEP1 STK10 STK11IP STK16 STK3 STN1 STOML2 STRIP2 STT3B STX10 STX12 STX16 STX8 STXBP1 STXBP2 STXBP5 SULT1A1 SULT2B1 SUMO3 SUOX SUPT16H SUPT3H SURF4 SVBP SYAP1 SYDE1 SYNE1 TAB1 TAB2 TACC2 TADA1 TAF12 TAF2 TAF5 TAF5L TAF7L TALDO1 TAMM41 TAPBP TARS3 TAX1BP1 TBC1D17 TBC1D22A TBC1D22B TBC1D2B TBC1D32 TBC1D8B TBCA TBCB TBCEL TBCK TBK1 TBL1X TBL3 TCEAL1 TCEAL4 TCEAL5 TCF12 TDG TEAD1 TECPR1 TECR TENT4B TERF1 TEX2 TFAP4 TFB2M TFCP2 TFDP1 TFG TGDS THADA THAP11 THAP4 THG1L THOC7 THTPA THYN1 TIA1 TIAM1 TIMCC TIMM50 TIPIN TLE1 TLE3 TLK2 TM9SF3 TMA16 TMCC3 TMED8 TMEM161A TMEM175 TMEM177 TMEM192 TMEM259 TMPO TMT1A TMX1 TMX4 TNFAIP8 TNFRSF10B TNIK TNIP1 TNRC18 TOLLIP TOM1 TOP3B TP53INP2 TPM4 TPRA1 TPRKB TRA2A TRAF6 TRAK1 TRAPPC12 TRAPPC13 TRAPPC14 TRAPPC3 TRAPPC4 TRAPPC8 TRIM37 TRIM59 TRIP4 TRIR TRMT13 TRMT2B TRMT5 TRNAU1AP TRNT1 TRPT1 TSEN15 TSEN2 TSG101 TSLIG2 TSN TSPO TSSC4 TSTD2 TTBK2 TTC12 TTC3 TTC33 TTC5 TTF1 TTI1 TTL TUBA1A TUBB4A TWNK TXNDC16 TXNDC9 TXNL4B TYK2 TYW1B TYW3 UAP1L1 UBA5 UBE2E1 UBE2G1 UBE2G2 UBE2J2 UBE2K UBE2L5 UBE2N UBE2T UBE2Z UBIAD1 UBLCP1 UBN2 UBQLN4 UBR3 UBXN2A UBXN2B UBXN7 UBXN8 UCK1 UFC1 UFD1 UFL1 UGP2 ULK1 ULK3 UNC93B1 UPP1 UQCC2 UQCRC2 UQCRHL URB1 URB2 USP12 USP13 USP30 USP32 USP45 USP46 USP6 USP8 UTP15 UTP23 UTP25 UTP3 VAMP7 VAPB VHL VIM VIRMA VMA12 VMP1 VPS11 VPS13A VPS13B VPS26A VPS26B VPS37A VPS45 VPS53 VRK2 VRK3 WASF2 WASF3 WASHC2A WASHC2C WBP2 WDR12 WDR18 WDR20 WDR36 WDR4 WDR44 WDR45B WDR5 WDR53 WDR76 WDR82 WEE1 WFS1 WHAMM WIPF1 WIZ WRAP53 WRN XPNPEP3 XPR1 XYLB YAP1 YBEY YEATS2 YEATS4 YJU2 YLPM1 YOD1 YPEL1 YWHAB YY1AP1 ZBED8 ZBTB11 ZBTB14 ZBTB7B ZC2HC1A ZC4H2 ZCCHC17 ZDHHC13 ZDHHC4 ZDHHC6 ZEB2 ZFAND5 ZFAND6 ZFP36L1 ZFPL1 ZGPAT ZHX2 ZKSCAN2 ZMAT2 ZMIZ2 ZMYM1 ZNF189 ZNF213 ZNF239 ZNF24 ZNF250 ZNF316 ZNF326 ZNF331 ZNF45 ZNF460 ZNF48 ZNF575 ZNF579 ZNF589 ZNF644 ZNF653 ZNF687 ZNF689 ZNF7 ZNF709 ZNF711 ZNF740 ZNF746 ZNF768 ZNF771 ZNF787 ZNF789 ZNF830 ZNFX1 ZNG1A ZNHIT3 ZRANB1 ZRANB3 ZSCAN29 ZWILCH ZWINT

Column: media-1.xlsx-SILAC__nsp14_raw-Mapped_Genes
Genes (115): ACOT1 ACTR1B ANKRD17 AP2A1 ARL8A ARPP19 ATP6V1G2 CBS CBX5 CDK11A CDKN2B CHCHD2 CSNK1A1L CSNK1D CSNK2A3 CSTF2 CTBP1 DDX19B DDX3Y DDX5 DENND10 DHRS4 DNM3 DTNB EEF1AKMT4-ECE2 EFHD1 EIF1AY EIF1B EIF2S3B EIF3CL EIF4A2 EIF5AL1 EPB41L3 EPN3 ERLIN1 FAHD2B FMNL2 FMR1 GATD3 GRK3 GSPT2 GTF2H2C H2AZ2 HNRNPA1L2 HNRNPF HNRNPR HSPA1B HSPA2 KIF1A KIF2B KIF4B KIF5A MAGOHB MAP1LC3B MAP2K1 MAP3K3 MAPRE3 MBNL2 MEIS2 MERTK METTL2A MOB1A MPP2 MYH10 MYL6B MYO1F NBEA NDE1 PABPC4 PAFAH1B1 PAK1 PAK3 PAPOLB PARVA PFKP PIP5K1A PPIP5K1 PPP2CB PRKAA1 PSMA8 RAB11A RAB11FIP2 RAB1B RAB9B RAP1A RPL26L1 RRAGA SAFB2 SCAF4 SEC23B SFPQ SH3BP1 SNRPA SNRPG SNRPN SRSF6 STK25 SULT1A2 TAF15 TBPL2 TIAL1 TMED4 TPM2 TRAPPC2B TUBB2B TUBG2 UAP1L1 UBE2E2 UBE2L5 UBE2NL UTP14C VDAC3 WASHC2C XPNPEP3 YTHDF1

Column: media-1.xlsx-SILAC__nsp14_process-gene
Genes (1936): AAAS AAR2 AARS1 AARS2 AASDHPPT AASS ABCD3 ABCE1 ABCF1 ABCF2 ABHD10 ABRACL ACAA1 ACAA2 ACACA ACADM ACADVL ACAT1 ACAT2 ACBD3 ACIN1 ACLY ACO1 ACO2 ACOT13 ACOT2 ACOT7 ACOT9 ACOX1 ACP1 ACSL3 ACSL4 ACTA1 ACTG1 ACTL6A ACTN1 ACTN4 ACTR10 ACTR1A ACTR2 ACTR3 ADAR ADD1 ADD3 ADH5 ADI1 ADK ADRM1 ADSL ADSS2 AFDN AGL AGPS AHCY AHCYL1 AHNAK AHSA1 AIFM1 AIMP1 AIMP2 AIP AK1 AK2 AK3 AK4 AKAP12 AKAP8L AKR1A1 AKR1B1 AKR7A2 ALB ALCAM ALDH18A1 ALDH1A2 ALDH1B1 ALDH1L2 ALDH2 ALDH3A2 ALDH5A1 ALDH7A1 ALDH9A1 ALDOA ALDOC ALG5 ALYREF AMOT AMPD2 ANAPC1 ANK3 ANKFY1 ANKHD1 ANP32A ANP32B ANP32E ANXA1 ANXA11 ANXA2 ANXA5 ANXA6 ANXA7 AP1B1 AP1G1 AP1M1 AP2A1 AP2A2 AP2B1 AP2M1 AP3B1 AP3D1 AP3M1 APEH APEX1 API5 APMAP APRT AQR ARCN1 ARF1 ARF4 ARF5 ARF6 ARFGAP2 ARHGAP17 ARHGDIA ARHGEF2 ARL3 ARL6IP5 ARL8B ARMC6 ARPC1A ARPC1B ARPC2 ARPC3 ARPC4 ARPC5 ARPC5L ASNS ASPH ATG3 ATG7 ATIC ATL2 ATP1A1 ATP1B3 ATP2A2 ATP5F1A ATP5F1B ATP5F1C ATP5IF1 ATP5PD ATP5PO ATP6V1A ATP6V1B2 ATP6V1C1 ATP6V1E1 ATP6V1G1 ATP6V1H ATXN10 ATXN2 ATXN2L BABAM2 BAG2 BAG5 BAG6 BANF1 BCAP31 BCAS2 BCAT1 BCAT2 BCCIP BCLAF1 BDH2 BKGD BLMH BLVRA BLVRB BOP1 BPHL BPNT1 BRAT1 BRIX1 BROX BSG BTF3 BTF3L4 BUB3 BYSL BZW1 BZW2 C1QBP C8orf33 C8orf82 CA2 CA8 CACYBP CAD CALD1 CALR CALU CAMK2D CAND1 CAND2 CANX CAP1 CAPN1 CAPN2 CAPNS1 CAPRIN1 CAPZA1 CAPZA2 CAPZB CARM1 CARS1 CASK CAT CBR1 CBX3 CC2D1A CCAR1 CCAR2 CCDC124 CCDC22 CCDC47 CCDC6 CCNB1 CCT2 CCT3 CCT4 CCT5 CCT6A CCT7 CCT8 CD2AP CDC123 CDC37 CDC42 CDC42BPB CDC5L CDC73 CDH2 CDK1 CDK11B CDK2 CDK4 CDK5 CDK5RAP3 CDV3 CEBPZ CFAP20 CFAP298 CFDP1 CFL1 CFL2 CHD4 CHERP CHID1 CHMP5 CHORDC1 CHUK CIAPIN1 CIP2A CIRBP CISD2 CKAP4 CKAP5 CKB CKMT1A CLASP1 CLASP2 CLIC1 CLIC4 CLINT1 CLNS1A CLPB CLPP CLPX CLTC CLUH CMBL CMPK1 CMTR1 CNDP2 CNN3 CNOT1 CNOT3 CNOT9 CNP CNPY2 COASY COG5 COLGALT1 COMMD1 COMMD2 COMT COPA COPB1 COPB2 COPE COPG1 COPG2 COPS2 COPS3 COPS4 COPS5 COPS6 COPS7A COPS7B COPS8 COPZ1 CORO1B CORO1C CORO7 CPNE1 CPNE3 CPOX CPSF1 CPSF2 CPSF3 CPSF6 CPSF7 CPT2 CPVL CRABP2 CRK CRKL CRNKL1 CRTAP CRYZ CS CSDE1 CSE1L CSK CSNK2A1 CSNK2A2 CSNK2B CSTB CSTF1 CSTF2T CSTF3 CTBP2 CTH CTNNA1 CTNNAL1 CTNNB1 CTNNBL1 CTNND1 CTPS1 CTPS2 CTR9 CTSD CTSL CTTN CUL1 CUL3 CUL4B CUL5 CUTA CWF19L1 CYB5R3 CYCS CYFIP1 CYP51A1 CYRIB DAP3 DARS1 DARS2 DBN1 DBNL DBT DCAF7 DCP1A DCPH1 DCPS DCTN1 DCTN2 DCTPP1 DCUN1D5 DCXR DDB1 DDI2 DDOST DDRGK1 DDT DDX1 DDX17 DDX18 DDX19A DDX20 DDX21 DDX23 DDX24 DDX27 DDX39A DDX39B DDX3X DDX42 DDX46 DDX47 DDX5 DDX50 DDX54 DDX55 DDX6 DECR1 DEK DFFA DFFB DHCR24 DHFR DHPS DHRS7 DHX15 DHX16 DHX29 DHX30 DHX36 DHX38 DHX57 DHX9 DIAPH1 DIAPH3 DIMT1 DIS3 DKC1 DLAT DLD DLST DNAAF5 DNAJA1 DNAJA2 DNAJA3 DNAJB1 DNAJB11 DNAJC10 DNAJC2 DNAJC7 DNAJC8 DNAJC9 DNASE2 DNM1L DNM2 DNMT1 DNPH1 DOCK7 DPH5 DPM1 DPP3 DPYSL2 DPYSL5 DR1 DRAP1 DRG1 DRG2 DSG2 DSP DSTN DTNA DTYMK DUSP3 DUSP9 DUT DYNC1H1 DYNC1I2 DYNC1LI1 DYNC1LI2 DYNC2H1 DYNLL1 DYNLRB1 EARS2 EBP ECD ECH1 ECHDC1 ECHS1 ECI1 ECI2 ECPAS EDC3 EDC4 EDF1 EEF1A1 EEF1A2 EEF1B2 EEF1D EEF1E1 EEF1G EEF2 EFHD2 EFL1 EFTUD2 EGLN1 EHD1 EHD4 EIF1 EIF1AX EIF2A EIF2AK2 EIF2B1 EIF2B2 EIF2B3 EIF2B4 EIF2D EIF2S1 EIF2S2 EIF2S3 EIF3A EIF3B EIF3C EIF3D EIF3E EIF3F EIF3G EIF3H EIF3I EIF3J EIF3K EIF3L EIF3M EIF4A1 EIF4A3 EIF4B EIF4E EIF4E2 EIF4G1 EIF4G2 EIF4H EIF5 EIF5A EIF5B EIF6 ELAC2 ELAVL1 ELOB ELP1 ELP3 EMC1 EMC2 EMD EML4 ENAH ENO1 ENO2 EPB41L2 EPHX1 EPRS1 EPS15L1 ERC1 ERLIN2 ERO1A ERP29 ERP44 ESD ESYT1 ETF1 ETFA ETFB EWSR1 EXOC1 EXOC2 EXOC7 EXOSC2 EXOSC3 EXOSC4 EXOSC7 EZR FABP5 FAF1 FAF2 FAH FAHD1 FAHD2A FAM114A2 FAM120A FAM3C FAM50A FANCD2 FANCI FAR1 FARSA FARSB FASN FASTKD4 FAU FBXO7 FDFT1 FDPS FDXR FECH FEN1 FERMT2 FH FHL1 FHOD1 FIP1L1 FKBP10 FKBP1A FKBP2 FKBP3 FKBP4 FKBP5 FLAD1 FLII FLNA FLNB FLNC FNTA FSCN1 FTO FTSJ3 FUBP1 FUBP3 FUS FXR1 FXR2 G3BP1 G3BP2 G6PD GAA GAK GALK1 GALNT2 GANAB GAPDH GAPVD1 GARS1 GART GBA1 GBE1 GBF1 GCDH GCFC2 GCLM GCN1 GCSH GDI1 GDI2 GEMIN4 GEMIN5 GET3 GFM1 GFM2 GFPT1 GGA1 GGCT GGH GIGYF2 GINS3 GINS4 GIPC1 GLA GLB1 GLDC GLMN GLO1 GLOD4 GLRX3 GLS GLUD1 GLUL GMDS GMPPA GMPPB GMPS GNAS GNB1 GNB2 GNL1 GNL3 GNPAT GNPDA1 GNPNAT1 GNS GOLGA3 GOLGB1 GOLPH3 GORASP2 GOSR2 GOT1 GOT2 GPATCH4 GPD1L GPHN GPI GPKOW GPS1 GPX1 GRB2 GRHPR GRPEL1 GRSF1 GRWD1 GSK3A GSN GSPT1 GSR GSS GSTK1 GSTM2 GSTM3 GSTO1 GSTP1 GTF2B GTF2F1 GTF2F2 GTF2I GTF3C1 GTF3C4 GTF3C5 GTPBP1 GTPBP3 GTPBP4 GYS1 H1-10 H1-4 H2AC11 H2BC12 H4C1 HACD3 HACL1 HACL2 HADH HADHA HADHB HARS1 HAT1 HBS1L HCFC1 HDAC1 HDAC2 HDDC2 HDGF HDGFL2 HDHD5 HDLBP HEATR3 HEBP1 HEBP2 HECTD1 HELLS HEXA HEXB HGS HIBADH HIBCH HINT1 HK1 HK2 HLA-B HLTF HMBS HMGB1 HMGB2 HMGB3 HMGCS1 HMOX1 HMOX2 HNRNPA0 HNRNPA1 HNRNPA2B1 HNRNPA3 HNRNPAB HNRNPC HNRNPD HNRNPDL HNRNPF HNRNPH1 HNRNPH2 HNRNPH3 HNRNPK HNRNPL HNRNPM HNRNPR HNRNPU HNRNPUL1 HPRT1 HSD17B10 HSD17B12 HSD17B4 HSDL2 HSP90AA1 HSP90AB1 HSP90B1 HSPA14 HSPA1A HSPA4 HSPA4L HSPA5 HSPA8 HSPA9 HSPB1 HSPBP1 HSPD1 HSPE1 HSPH1 HTATSF1 HTRA2 HUWE1 HYOU1 IARS1 IARS2 IBA57 IDE IDH1 IDH2 IDH3A IDH3B IDH3G IFT27 IGF2BP1 IGF2BP2 IGF2BP3 IGF2R IK ILF2 ILF3 ILKAP IMPDH1 IMPDH2 INF2 INTS14 INTS3 IPO4 IPO5 IPO7 IPO8 IPO9 IQGAP1 IRF2BP1 IRF2BP2 IRS4 ISOC1 ISYNA1 ITGB1 ITPA IWS1 JMJD6 KARS1 KCMF1 KCTD12 KDM1A KHDRBS1 KHSRP KIF11 KIF2A KIF5B KIFBP KLC1 KPNA1 KPNA2 KPNA3 KPNB1 KTI12 KTN1 KYAT3 LAMP2 LANCL1 LAP3 LARP1 LARP4B LARP7 LARS1 LARS2 LBR LCP1 LDHA LDHB LETM1 LIG1 LIG3 LIMA1 LMAN1 LMAN2 LOC102724023 LOC102724594 LONP1 LPCAT1 LRBA LRCH2 LRPAP1 LRPPRC LRRC40 LRRC47 LRRC59 LSM1 LSM14A LSM4 LSM7 LSM8 LSS LTA4H LTN1 LUC7L2 LUC7L3 LYAR LYPLA1 LZTFL1 MACF1 MACROD1 MAGED2 MANF MAP1B MAP1S MAP2K2 MAP4 MAP7D1 MAPK1 MAPK14 MAPK3 MAPKAPK2 MAPRE1 MAPRE2 MARCKS MARCKSL1 MARS1 MARS2 MAT2A MAT2B MATR3 MBD3 MBNL1 MCAT MCCC2 MCM2 MCM3 MCM4 MCM5 MCM6 MCM7 MCMBP MCTS1 MDH1 MDH2 MDN1 ME1 ME2 MEAK7 MED24 MEPCE METAP1 METAP2 METTL13 MGME1 MIA3 MIF MIPEP MIX23 MMS19 MMUT MOB1B MOGS MOSPD2 MOV10 MPI MPST MRE11 MRI1 MRM3 MRPL13 MRPL15 MRPL28 MRPL3 MRPL37 MRPL4 MRPL44 MRPL45 MRPL46 MRPS16 MRPS22 MRPS27 MRPS31 MRPS34 MRPS35 MRPS5 MRPS7 MRPS9 MRRF MRTO4 MSH2 MSH6 MSN MTA1 MTA2 MTAP MTDH MTHFD1 MTHFD1L MTHFD2 MTOR MTR MTREX MVD MYBBP1A MYG1 MYH10 MYH9 MYL12B MYL6 MYO1B MYO1C MYO1E MYO6 NAA10 NAA15 NAA25 NAA50 NACA NAE1 NAMPT NANS NAP1L1 NAP1L4 NAPA NARS1 NARS2 NASP NAT10 NAXE NCAPD2 NCAPD3 NCAPG NCAPG2 NCAPH NCBP1 NCDN NCKAP1 NCLN NCSTN NDRG1 NDRG3 NDUFA8 NDUFAF2 NDUFS3 NEK9 NELFB NENF NFS1 NHERF1 NHLRC2 NIBAN2 NIF3L1 NIPSNAP1 NIPSNAP2 NISCH NIT1 NIT2 NKRF NLE1 NLN NMD3 NME1 NME2 NMT1 NOB1 NOC4L NOL6 NOLC1 NOMO3 NONO NOP14 NOP16 NOP2 NOP56 NOP58 NPEPPS NPLOC4 NPM1 NPM3 NQO2 NRAS NRBP1 NRDC NSDHL NSF NSFL1C NSUN2 NT5C NT5DC1 NT5DC2 NTMT1 NTPCR NUBP1 NUBP2 NUBPL NUCB1 NUCB2 NUCKS1 NUCLEOLIN NUDC NUDCD3 NUDT12 NUDT21 NUDT5 NUFIP2 NUMA1 NUP133 NUP153 NUP155 NUP188 NUP205 NUP214 NUP50 NUP54 NUP93 NUTF2 NXN OAT OGA OGDH OGFOD1 OGT OLA1 OPA1 ORC3 OSBP OSBPL8 OSGEP OTUB1 OXCT1 OXSR1 P3H1 P4HA1 P4HB PA2G4 PABPC1 PABPC4 PACSIN2 PAF1 PAFAH1B1 PAFAH1B2 PAFAH1B3 PAICS PAIP1 PAK2 PAPOLA PAPSS1 PAPSS2 PARK7 PARP1 PATL1 PBDC1 PBK PC PCBP1 PCBP2 PCK2 PCMT1 PCNA PCYT1A PDAP1 PDCD10 PDCD2L PDCD4 PDCD5 PDCD6 PDCD6IP PDE12 PDHA1 PDHB PDIA3 PDIA4 PDIA6 PDLIM1 PDLIM5 PDS5A PDXDC1 PDXK PEBP1 PELO PELP1 PEPD PES1 PFAS PFDN2 PFKL PFKM PFKP PFN1 PFN2 PGAM1 PGD PGK1 PGM1 PGM2 PGM3 PGP PGRMC1 PGRMC2 PHAX PHB1 PHB2 PHF6 PHGDH PHPT1 PICALM PIGS PIH1D1 PIN1 PIN4 PIR PITPNB PITRM1 PKM PKN2 PLAA PLCG1 PLD3 PLEC PLIN3 PLOD1 PLOD2 PLOD3 PLPBP PLRG1 PLS1 PLS3 PM20D2 PMPCA PMPCB PMVK PNP PNPO PNPT1 POFUT1 POGLUT3 POLA1 POLA2 POLD1 POLDIP2 POLDIP3 POLE POLE3 POLR1A POLR1C POLR2A POLR2B POLR3A POLR3C POP1 POR PPA1 PPA2 PPAT PPIA PPIB PPID PPIE PPIF PPIH PPIL1 PPIL4 PPM1F PPM1G PPME1 PPP1CA PPP1CB PPP1R10 PPP1R12A PPP1R14B PPP1R7 PPP2CA PPP2R1A PPP2R1B PPP2R2A PPP2R5D PPP3CA PPP4C PPP5C PPP6C PPP6R3 PPWD1 PRCP PRDX1 PRDX2 PRDX3 PRDX4 PRDX5 PRDX6 PREB PREP PRIM1 PRIM2 PRKAA2 PRKACA PRKAR1A PRKAR2A PRKCD PRKCI PRKCSH PRKDC PRMT1 PRMT3 PRMT5 PRP4K PRPF19 PRPF3 PRPF31 PRPF38B PRPF4 PRPF40A PRPF6 PRPF8 PRPS1 PRPSAP1 PRPSAP2 PRRC1 PRRC2C PRXL2A PSAT1 PSIP1 PSMA1 PSMA2 PSMA3 PSMA4 PSMA5 PSMA6 PSMA7 PSMB1 PSMB2 PSMB3 PSMB4 PSMB5 PSMB6 PSMB7 PSMC1 PSMC2 PSMC3 PSMC4 PSMC5 PSMC6 PSMD1 PSMD11 PSMD12 PSMD13 PSMD14 PSMD2 PSMD3 PSMD4 PSMD6 PSMD7 PSMD8 PSME1 PSME2 PSME3 PSME4 PSPC1 PSPH PTBP1 PTCD3 PTGES2 PTGES3 PTMA PTMS PTPA PTPN1 PTPN11 PTPRF PUF60 PUS1 PUS7 PYCR1 PYCR2 PYCR3 PYGB PYGL QARS1 QKI QNG1 QPRT QRICH1 QTRT1 QTRT2 RAB11B RAB14 RAB18 RAB1A RAB21 RAB2A RAB3GAP1 RAB3GAP2 RAB5A RAB5C RAB6A RAB7A RAB8A RAC1 RACK1 RAD23B RAD50 RAE1 RAF1 RALA RAN RANBP1 RANBP2 RANBP3 RANGAP1 RAP1B RAP1GDS1 RARS1 RAVER1 RBBP4 RBBP7 RBM12 RBM14 RBM25 RBM26 RBM27 RBM3 RBM39 RBM42 RBM8A RBMX RCC1 RCC2 RCN1 RCN2 RDX RECQL RELCH REPS1 REXO2 RFC1 RFC2 RFC3 RFC4 RFC5 RGS10 RHOA RIDA RIF1 RIOK1 RIOX2 RNF20 RNF40 RNH1 RNPEP RNPS1 RO60 ROCK2 RPA1 RPA2 RPA3 RPAP3 RPL10 RPL10A RPL11 RPL12 RPL13 RPL13A RPL14 RPL15 RPL17 RPL18 RPL18A RPL19 RPL21 RPL22 RPL23 RPL23A RPL24 RPL26 RPL27 RPL27A RPL28 RPL3 RPL30 RPL31 RPL32 RPL34 RPL35 RPL35A RPL36 RPL36A RPL37A RPL38 RPL4 RPL5 RPL6 RPL7 RPL7A RPL8 RPL9 RPLP0 RPLP2 RPN1 RPN2 RPP30 RPRD1A RPRD1B RPS10 RPS11 RPS12 RPS13 RPS14 RPS15 RPS15A RPS16 RPS17 RPS18 RPS19 RPS2 RPS20 RPS21 RPS23 RPS24 RPS25 RPS26 RPS27 RPS27A RPS28 RPS3 RPS3A RPS4X RPS5 RPS6 RPS6KA3 RPS7 RPS8 RPS9 RPSA RRBP1 RRM1 RRM2 RRP12 RRS1 RSL1D1 RSU1 RTCA RTCB RTN4 RTRAF RUVBL1 RUVBL2 S100A11 SACM1L SAE1 SAFB SAMHD1 SAR1A SARNP SARS1 SART1 SART3 SBDS SBNO1 SCAF8 SCAMP3 SCD SCFD1 SCLY SCP2 SCRIB SCRN1 SCYL1 SDCBP SDHA SDR39U1 SEC11A SEC13 SEC22B SEC23A SEC23B SEC23IP SEC24A SEC24B SEC24C SEC31A SEC63 SELENOF SEPHS1 SEPTIN11 SEPTIN2 SEPTIN7 SEPTIN9 SERBP1 SERPINB6 SERPINH1 SET SETD3 SF1 SF3A1 SF3A2 SF3A3 SF3B1 SF3B2 SF3B3 SF3B4 SF3B6 SFPQ SGTA SH3BGRL SH3GL1 SH3GLB1 SH3GLB2 SHMT2 SIGMAR1 SIN3A SIRT1 SKIC2 SKIC3 SKIC8 SKP1 SLC1A5 SLC25A5 SLC3A2 SLIRP SLK SMARCA4 SMARCAD1 SMARCB1 SMARCC1 SMC1A SMC2 SMC3 SMC4 SMCHD1 SMN1 SMNDC1 SMS SMU1 SNCA SND1 SNRNP200 SNRNP40 SNRNP70 SNRPA SNRPA1 SNRPB SNRPB2 SNRPD1 SNRPD2 SNRPE SNU13 SNW1 SNX1 SNX12 SNX2 SNX27 SNX3 SNX5 SNX6 SOD1 SOD2 SORD SPAG9 SPART SPR SPTAN1 SPTBN1 SPTBN2 SPTLC1 SQLE SREK1 SRGAP2 SRM SRP14 SRP19 SRP54 SRP68 SRP72 SRP9 SRPK1 SRPRA SRPRB SRRM1 SRRM2 SRRT SRSF1 SRSF11 SRSF2 SRSF3 SRSF4 SRSF6 SRSF7 SRSF9 SSB SSBP1 SSR4 SSRP1 ST13 STAG2 STAM STAT1 STAU1 STIP1 STK24 STK26 STK4 STMN1 STOML2 STRAP STT3A STT3B STUB1 STX12 STXBP3 SUB1 SUCLA2 SUCLG1 SUCLG2 SUGT1 SUPT16H SUPT5H SUPT6H SUPV3L1 SYAP1 SYMPK SYNCRIP TACO1 TAF15 TAGLN2 TALDO1 TARDBP TARS1 TARS2 TBC1D10B TBC1D15 TBC1D4 TBCA TBCB TBCD TBCE TCAF1 TCEA1 TCERG1 TCOF1 TCP1 TECR TES TEX10 TFAM TFG TFIP11 TFRC THOC2 THOC3 THOP1 THRAP3 THUMPD1 THUMPD3 TIMM13 TIMM44 TIMM50 TIPRL TK1 TKFC TKT TLN1 TM9SF3 TMA16 TMED10 TMED2 TMED5 TMED9 TMEM263 TMEM33 TMEM43 TMOD3 TMPO TMX1 TMX2 TNPO1 TNPO2 TNPO3 TOMM34 TOMM70 TOP1 TOR1AIP1 TP53BP1 TPD52 TPD52L2 TPI1 TPM3 TPR TPRKB TPT1 TRAFD1 TRAP1 TRIM28 TRIP12 TRIP13 TRMT1 TRMT10C TRMT112 TRMT1L TRMT6 TRMT61A TRNT1 TSFM TSG101 TSLIG3A TSLIG3B TSN TSNAX TSR1 TST TTC1 TTC4 TTI1 TTLL12 TUBA1C TUBA4A TUBB TUBB2A TUBB3 TUBB4A TUBB4B TUBB6 TUBG1 TUBGCP2 TUFM TWF1 TWF2 TXLNA TXLNG TXN TXNDC12 TXNDC17 TXNDC5 TXNL1 TXNRD1 TYMS U2AF2 U2SURP UAP1 UBA1 UBA2 UBA3 UBA5 UBA6 UBAP2L UBE2A UBE2E1 UBE2I UBE2K UBE2L3 UBE2M UBE2N UBE2O UBE2T UBE2V1 UBE3C UBE4A UBLCP1 UBR4 UBR5 UBXN1 UBXN7 UCHL1 UCHL5 UCK2 UFC1 UFD1 UFL1 UGDH UGGT1 UGP2 UMPS UNC45A UPF1 UPF3B UQCRC1 UQCRC2 UROD USO1 USP10 USP11 USP14 USP15 USP39 USP48 USP5 USP7 USP9X UTRN VAC14 VAMP3 VAMP7 VAPA VAPB VARS1 VAT1 VBP1 VCL VCP VIM VPS26A VPS33A VPS35 VPS45 VPS4A VPS4B VTA1 WARS1 WASF2 WASHC2A WASHC5 WBP11 WDHD1 WDR1 WDR11 WDR12 WDR18 WDR26 WDR44 WDR48 WDR77 WRAP53 XAB2 XPNPEP1 XPO1 XPO5 XPOT XRCC5 XRCC6 XRN2 YARS1 YARS2 YBX1 YBX3 YTHDC2 YTHDF2 YTHDF3 YWHAB YWHAE YWHAG YWHAH YWHAQ YWHAZ ZC3H15 ZC3HAV1 ZCCHC8 ZMPSTE24 ZPR1 ZW10 ZYX
